Paper: PMC7131892 (part 87 of 222)
Gene lists read by software from the paper's tables and supplementary files (Rummagene). Names were converted to human gene symbols, whatever the organism studied; row order is not kept.

Column: NIHMS1554664-supplement-Sup_DataSet_4.xlsx-GO_ASD_AB-Unnamed_71
Genes (69): AMD1, ANGPTL3, APOLD1, ARRB1, ATP6V1D, BMP4, C1QTNF1, C8A, CAMKMT, CDK4, CEP70, CHEK1, CHMP4B, COPA, CPNE6, DCTN4, DDIT4, DLG4, EN1, ETFBKMT, FEZ1, FOXP1, GABRA6, GAPDH, H1-8, H2AX, HRAS, IL1B, IRAK3, JAK2, LILRA1, MYC, MYO1E, NKX6-2, NLRP1, OR2A4, PIK3R1, PPBP, PRB3, PRDM5, PREX1, PRKCD, PTH, PTK2B, PTPN11, PTPN14, PTPRR, PUM1, RB1, REEP6, ROPN1L, RPA2, RPL5, SDR16C5, SIN3A, SIRT3, SLC25A24, SMPD4, SOS1, SRRM1, TAOK2, TBP, TCERG1, TNFSF8, TRIM25, TRIM33, TWF2, ZC3H13, ZNF462

Column: NIHMS1554664-supplement-Sup_DataSet_4.xlsx-GO_ASD_AB-Unnamed_72
Genes (68): ABCB1, ANXA1, BAG3, BMP2, BTD, CAPN10, CDCA8, CELF1, CLCF1, COL18A1, CYP1A1, DLG2, DOCK8, EDNRB, ENPP2, EPHB2, FER, FLRT3, GABRB2, GATA2, GPR65, HDAC2, HHEX, HMGA2, IL27RA, IRGM, ITGA2, ITGA4, KIF13A, KIF3B, LEP, MMP14, MRPL19, NAT8, NEB, NR1D1, P2RX6, PF4, PGP, PLA2G12A, PLAU, PLTP, POLR2M, POU4F1, PPP1R8, PRKCG, PTPRD, RBM17, RGCC, RGS17, RNF180, SINHCAF, SLC2A4RG, SMURF1, SRF, SSTR1, STAT3, SYNJ1, TACR1, TADA3, TENT4B, TFAP4, TFDP2, TPI1, VAPB, VAV3, WASF2, ZP4

Column: NIHMS1554664-supplement-Sup_DataSet_4.xlsx-GO_ASD_AB-Unnamed_73
Genes (66): ANXA1, AQP6, ATP5ME, BCL9, BDNF, BICD1, CATSPER3, CD36, CHD3, CLC, CLDN5, COL5A2, CORO1A, CXCL1, DCLRE1B, DDX19B, DHX35, DOK1, ENO2, F11R, FEZF2, FLRT3, GABRR1, GATA3, GBX1, HAND1, HDAC3, IDH1, IL6, IMPA2, JAG1, JMY, KCNA5, KIF23, KIRREL1, LAMP5, LIPT1, LRFN1, LRP4, MAP7, MAPK1, MITD1, MPC2, PDC, PHF2, PIN1, PLA2G2D, PML, PODXL, POLK, PRPF38A, PSME1, PTH1R, PTP4A3, PTPN11, PTPN14, PTPRN2, RAB38, RB1, RPUSD4, SETD2, SKA1, TINF2, TLR9, TMEM115, UNC50

Column: NIHMS1554664-supplement-Sup_DataSet_4.xlsx-GO_ASD_AB-Unnamed_74
Genes (67): ACD, ACSL3, ADGRB3, ADIPOQ, ADORA2A, AFDN, ANKLE1, BAHD1, BRMS1, CABYR, CCR1, CETP, CGA, CLEC3B, CR2, CYP3A4, DNAAF1, DST, DUSP8, DYNC1LI2, EBI3, EPHA5, F10, FCF1, FLRT1, FN1, FXN, GABRA5, GPSM1, GRIK4, GYS2, H4C16, HDAC3, HNRNPA2B1, HNRNPR, IL10, IL6, INSR, IPO7, KIF20B, MAP1LC3A, METTL21A, METTL3, MTF2, NKX2-5, NR2F2, PARN, PDE5A, PI4KB, PLA2R1, PLCD4, PPP3CB, PRRX1, PXYLP1, RPE65, SCN5A, SEMA6A, SMCHD1, SV2A, SYNCRIP, TBC1D2, TCERG1, TRPM4, TWSG1, WHAMM, XBP1, ZIC1

Column: NIHMS1554664-supplement-Sup_DataSet_4.xlsx-GO_ASD_AB-Unnamed_75
Genes (67): AGAP2, ANGPT1, ANO1, ANXA2, ASS1, BAG4, C2orf42, CAMK2G, CAPN3, CD46, COX6A1, DAB2IP, DLG2, DMRTC2, DUSP29, EPHA7, F2RL1, FGF5, GFRAL, HABP4, ILDR1, KIF12, KIT, KLC1, LARP6, MAP3K8, MELTF, MIER1, NADSYN1, NEIL1, NF2, NRP1, P2RX7, PARK7, PDE2A, PDGFB, PEX19, PGAM1, PIGU, PIP5K1A, PLCD3, POLM, PPIL1, PPP2R2B, PRKD2, PROZ, PTPN12, RCL1, RNF112, RPA2, SETD9, SGPP1, SKOR2, SLITRK5, SNCA, SSBP3, STXBP1, TBL1XR1, TBX1, TFDP2, TRAK2, TSC2, U2AF1, UCHL1, USP3, VWA8, ZYX

Column: NIHMS1554664-supplement-Sup_DataSet_4.xlsx-GO_ASD_AB-Unnamed_76
Genes (63): ABHD17A, BPGM, BRMS1, BRPF1, CABP1, CACNA1C, CCL2, COPB1, CPSF4, CYP4V2, DCTN3, DISC1, DOCK7, DUSP23, DYRK1A, EEA1, ELOVL4, EXOSC8, EZR, FGF2, FOXP1, FXYD3, FZD9, GJA10, GLUD1, HDAC1, HES5, INA, JAM3, KATNAL1, KIF5A, KLKB1, LILRB2, MAPKBP1, MPL, MYH9, MYO9B, NR0B2, NSD3, NUBP1, NUDT7, PER1, PFN3, PLA2G5, PLA2G6, PLK4, PLXDC1, PML, PTPRT, RAC2, RSPH1, SGPP2, SLC34A1, SMPD2, SUMO1, TGFB1, TLR4, TMOD2, TRUB2, TSHR, WDR19, WNT7B, WRNIP1

Column: NIHMS1554664-supplement-Sup_DataSet_4.xlsx-GO_ASD_AB-Unnamed_77
Genes (66): ACER2, ACTR10, AGT, AKAP6, ARG1, ARID5B, ARTN, BRAF, BRCA2, CADM3, CASQ2, CCDC42, CCL25, CCP110, CD79A, CDKN1A, CYC1, DLL1, DOCK10, DUSP3, DYRK1A, EEF1AKMT1, EPHA1, EPM2A, FLNC, GPER1, GREM1, HIP1R, IL33, IMPA2, IPO13, ITPK1, IWS1, KDM3A, KDM5B, KLC4, LDB1, LONP2, MBD3L4, MSX1, MYO1C, MYOCD, PALLD, PER2, PITPNM2, PLA2G15, PLAA, PLPP5, PNKD, POLR2G, PRKD1, PRKN, PRSS37, PTPN1, RANBP1, SIDT2, SIRT1, SKI, SLC30A10, SRSF2, SYNJ1, THOC6, TSC1, UTP20, WDR19, ZCRB1

Column: NIHMS1554664-supplement-Sup_DataSet_4.xlsx-GO_ASD_AB-Unnamed_78
Genes (64): ABL1, ADRA2A, AFMID, APAF1, ARNT, ATP8B4, BCL2L13, BMPR2, C5AR1, CASP1, COX7A2, DBNL, DCTN4, DHTKD1, DHX38, DR1, DYNC1I1, ESCO1, FGF7, FKBP1B, GTF3C3, HIF1A, HIPK4, HTR2B, IDO1, IFI16, IL12A, INPPL1, KCNJ1, KDELR1, KIF13A, MAGOH, MAP1B, MBD3L5, MORF4L1, MTOR, NBN, NME4, OLFM1, OSBPL8, OTOGL, PALLD, PDCD6, PHB1, PKD2, PLPPR1, PLPPR4, POR, PPARA, PRKAR1A, PYGO2, RBP4, RPS3, SNAP25, SNRPA1, SSU72, STRN, UPF3A, VANGL2, VEGFC, VIPAS39, WASF2, ZBTB1, ZC3H12A

Column: NIHMS1554664-supplement-Sup_DataSet_4.xlsx-GO_ASD_AB-Unnamed_79
Genes (64): AFDN, ARHGAP35, ARHGEF15, ASAH2, BBOX1, BBS4, BMAL1, CACNA1C, CCL21, CHTF18, COG6, CYP4A11, DLG4, EFNA1, EFNB3, EPS8, EXOC4, FADD, FOXH1, FZD5, GADD45B, GLE1, GNPDA1, GPAM, GRIA4, H2AJ, ICA1L, IL10, INPP5E, ITSN1, IWS1, KIF23, LGALS3, LGALS9, LILRB5, MAPT, NBN, NEK7, NLRP7, NRP2, PCBD1, PKLR, PLPP3, PRKAG1, PRKCD, PROCR, PROX1, RPL26, S1PR3, SCARB2, SEMA7A, SENP2, SLC26A4, SMAD4, STMN2, SUMO1, SYT17, TADA1, TBC1D10A, TRIM22, TRIM58, TXNL4B, UBE2B, ZRANB3

Column: NIHMS1554664-supplement-Sup_DataSet_4.xlsx-GO_ASD_AB-Unnamed_80
Genes (63): ACAP3, ALPL, ANP32E, ARID1A, ATP6V0A2, CAP1, CATSPER3, CD40, CLDN1, CRKL, CXCL10, DAB2IP, EPC1, FER, FGF2, FOXN1, GAREM1, GDNF, GPX1, HAUS2, HDAC2, HELLS, HMGB2, IER3IP1, IL21, INPP1, INPP5E, JAK3, KAT6B, LRP5, LRRK2, MCM4, MOGAT2, MSX1, MTNR1B, NFE2L2, NTF4, NXT1, PCDH12, PDXP, POLK, POSTN, POT1, PRKCD, PTAFR, SERPINF2, SGK1, SGK3, SH3BP1, SHANK1, SHH, SLC25A4, SLC26A3, SMARCA5, SREBF2, SYT11, TGFB3, THOC7, TNIP1, TPH1, TRIM46, TXNL4A, UBR5

Column: NIHMS1554664-supplement-Sup_DataSet_4.xlsx-GO_ASD_AB-Unnamed_81
Genes (63): ADAD1, AKT1, ALDOA, ALOX15, ATF6, BPNT1, CD274, CDK5, CDKN2D, CHRNA5, CLOCK, CNTF, CXCL11, DCLK1, DEPDC5, DISP3, DYNC2LI1, ERCC2, FGF18, FYCO1, G6PC2, HDAC2, HIPK1, HNF4A, HNRNPU, IL2, ITPKA, KCNIP2, KCNMA1, LAPTM4B, LHX4, LRPAP1, MIER1, MTDH, NSMCE2, PARK7, PDPK1, PFKFB4, PIK3CG, PITPNM3, PLD4, PMS2, POGZ, PPARA, PPFIA1, PRDM15, RHO, RNF139, RPS9, S1PR2, SF3B4, SLBP, SLC44A2, SMARCB1, SNAP25, SWAP70, TMED7, TMPO, TOE1, TUBB4A, TWF2, VANGL2, WHAMM

Column: NIHMS1554664-supplement-Sup_DataSet_4.xlsx-GO_ASD_AB-Unnamed_82
Genes (60): ABCE1, ACER1, ACP6, ACTR1A, ACTR2, ADRA1A, ANKRD1, ANXA1, APOC2, AVP, BAG4, CABIN1, CCN1, CHRNB1, CLDN17, CREB1, CTBP1, CXCL8, EN1, ENTPD5, EPHB6, FMN1, HAND2, HDAC1, HSCB, IFNA6, IFT122, IGHMBP2, KAT6B, KRAS, LDLR, LRP4, MEN1, MIER1, MYH14, NOLC1, NRG1, PAIP1, PDF, PFKM, PIH1D1, PLK2, POMC, PRKCD, PRNP, PROK1, PYHIN1, RINT1, SLC17A6, SLITRK3, SNRPG, SNX16, SPINK1, SRRM1, TAS2R8, TEP1, TRIR, VANGL2, XCL1, ZBTB16

Column: NIHMS1554664-supplement-Sup_DataSet_4.xlsx-GO_ASD_AB-Unnamed_83
Genes (60): ADAMDEC1, AGTR1, ALK, ANKRD27, APOC1, AQP7, ARHGAP32, ATP1A3, BRAF, C1QB, C5, CALM2, CBX3, CHP2, CPT2, CRB1, CRTC2, DEFB1, DEGS2, DQX1, DYNC1LI2, EIF4A2, ENO4, EXOSC9, FER, FPR2, GPD1L, GPD2, GSDMD, HEY1, HNF1A, HSPD1, IFNA8, IL23A, KCNB1, KIF11, KLF12, MEAF6, MIF, MSX1, MYL9, PDGFB, PIK3CA, PLK3, POLN, PPM1F, PPM1L, PRKCA, PUM1, SHANK3, SLC22A17, SLU7, SPRED2, SPTA1, SUN1, TAS2R7, TIRAP, TRPM1, ZBTB17, ZNF365

Column: NIHMS1554664-supplement-Sup_DataSet_4.xlsx-GO_ASD_AB-Unnamed_84
Genes (58): ABI1, AFG3L2, AGO2, ANKRD53, ANXA13, BARD1, BORCS5, C1QA, C1QTNF2, C6orf89, CCL19, CHD7, CLIC6, CLIP3, COG2, DACT1, DDX49, DGKI, DPYSL2, DR1, DSC2, EGR2, EXOSC3, FBXO7, FRS2, FZD5, GLUL, HOXA7, IFNG, INO80C, KIF20B, LUC7L2, MRAS, NDUFS7, NEIL2, NFKBIZ, NPM2, OGDHL, OXT, P2RX4, PDCD4, PHAX, PLXNB1, PPARG, PPIP5K1, PTPN13, PTPRN2, SENP2, SENP3, SLC27A1, SMAD3, STRBP, TAB1, TAS2R9, TNFSF18, TRIM32, TRMT10C, VTCN1

Column: NIHMS1554664-supplement-Sup_DataSet_4.xlsx-GO_ASD_AB-Unnamed_85
Genes (57): A2M, ANXA1, ATP4A, B2M, BLK, BMP6, CBLN2, CCDC3, CD226, CENPE, CEP57, CHRNB2, CITED2, COG3, COQ10B, CWC15, DBNL, EME1, EVPL, GABRP, GATA3, HK1, HK2, INPP5D, MAP1A, MTMR14, MTPN, MYBBP1A, MYL12A, NCF4, NR4A1, NRG2, OBSL1, OPN4, PKIG, PKP4, POC1A, PPIG, PROX1, PTPN6, RBM14, RPS6KA4, RPS6KB2, RRP36, SMPDL3B, SNCG, SYNJ1, TIAM1, TIMP3, TMEM131L, TOR1A, TP53INP1, TSC1, TULP2, UQCC3, VEGFB, ZMIZ2

Column: NIHMS1554664-supplement-Sup_DataSet_4.xlsx-GO_ASD_AB-Unnamed_86
Genes (57): ABHD17C, AHI1, ARFIP1, ARID1A, ATP13A1, ATP5MF, BMP6, C8G, CBX4, CCN3, CD28, CDC25A, CEACAM5, CPSF2, CWC27, DAB1, DGKH, ERBB2, FER, FGF17, GCH1, GFI1, GHRL, GOLGA2, HAVCR2, HNRNPK, JAM3, KAT6B, KIF20B, KIF21A, LAPTM5, MAD2L1BP, MAPK8IP1, MET, MST1, MXD4, PARD6B, PASK, PAXBP1, PHF24, PKIA, PPP3CB, PRKCA, PTAFR, RANGAP1, RPA1, RPP40, SFRP2, SHANK1, SLC7A4, STX17, TBXT, TREML2, TSPO, TTC21A, VAMP5, XDH

Column: NIHMS1554664-supplement-Sup_DataSet_4.xlsx-GO_ASD_AB-Unnamed_87
Genes (57): ABI1, AHSA1, ANKRD33, APOA2, ARRB1, ATP5PO, C1QBP, CACNA1A, CACNA1D, CCR2, CD19, CDC40, CDH2, CHMP4C, CMKLR1, CNOT1, CNP, CREB3L1, CTBP1, CYRIB, DCTN3, DDC, DNAH11, DTX1, DUSP7, DYNLRB2, EXOC6, HDAC3, IWS1, KATNB1, KDM4C, KIT, LMO7, LY96, MAPK3, MBD1, MEI1, NCOA3, NGRN, NUP153, P2RY1, PCOLCE2, PDGFC, PLA2G4C, PLCG1, RASD2, SHANK2, SLC25A1, SLC25A12, SOX4, SRP19, SYNJ1, TAF3, TBX20, TERF2, VNN1, ZNF541

Column: NIHMS1554664-supplement-Sup_DataSet_4.xlsx-GO_ASD_AB-Unnamed_88
Genes (57): ADIPOR1, ANKRD2, ANO6, ARHGAP35, ARRB1, ATP6V0A4, BDKRB1, CCR6, CD164, CDK19, CLDN20, COA3, COP1, COX7A2L, CYP19A1, DDX19B, DHODH, DRD2, EIF6, FLT3, GNL3, HDGFL3, HK1, JUP, KANK1, KCNB1, KCNT2, KIFC3, LCP1, LDLRAP1, LPIN3, MAP3K12, MED20, NRN1, NUP85, OPN5, P2RY6, PCNA, PIWIL1, PLA2G3, PLEKHA4, PPM1M, RIN3, SHH, SNAPIN, SORL1, SOX17, SPTBN2, SUN5, SUPT6H, SYNJ1, TMC8, TNP2, TRIM32, UBB, USF1, XPO6

Column: NIHMS1554664-supplement-Sup_DataSet_4.xlsx-GO_ASD_AB-Unnamed_89
Genes (55): ABCA2, ABCG1, ADAM10, ADPGK, ARF1, BMP7, CALR, CCND3, CNTNAP2, CPN2, DMGDH, FLRT3, GIP, GRK4, GSDME, IL2, IQGAP1, KCNF1, KIF2B, KLHL26, MALT1, MAT2A, MGME1, NPM2, NR4A3, OTX2, PARK7, PDP1, PIP5K1A, PKN1, PLA2G6, PLAT, PLK1, PTEN, RAB1A, RAC1, RASGRP1, RBM4, RFC3, SERPINE2, SLC16A8, SLC45A3, SOX4, SPON2, SPRED1, SPTBN5, SYNPO, TCL1A, TNKS2, U2AF1, VEGFC, WDR82, XIRP1, ZBTB1, ZBTB7B

Column: NIHMS1554664-supplement-Sup_DataSet_4.xlsx-GO_ASD_AB-Unnamed_90
Genes (56): ACTR2, ADAP1, ADAR, AGO3, ALOX15, APOA2, ARHGAP5, ATF5, ATP5MGL, ATP5PB, B3GNT2, BRD7, CCR5, CFL1, COQ2, CXCR2, CYP3A4, DDX50, DRD3, DUSP10, FBP1, FOXA2, FRS2, GABRB1, GFRA4, HADH, HAP1, ING2, KATNB1, KCNN4, KIF2C, LDLRAD3, LEP, LRTM1, MEN1, MIS18A, NCKAP1L, NFYB, NKX2-2, NSD1, NSD2, PEMT, PLA2G4D, PLXNC1, PRR16, PTK6, PTPN11, RAB1A, RDX, SIN3A, SRF, SSTR5, STN1, TNFSF13, TSPO, YEATS4

Column: NIHMS1554664-supplement-Sup_DataSet_4.xlsx-GO_ASD_AB-Unnamed_91
Genes (57): ABCG1, ABCG4, ACOX1, AHCTF1, APOL1, APP, CHCHD10, CNIH2, CRY2, CTSC, DAG1, DGCR8, DYNC1LI1, F2, FLRT1, FOXH1, GFI1, GPI, GPNMB, HK2, IL23R, ITK, KIF23, LEPR, LMOD2, LRP5, MKKS, NAT10, NT5DC2, NUDT4, P2RY1, PLAAT4, PLEKHA8, POLR2D, POP5, PPIF, PPP3CA, PREB, PSME2, PYGO1, RAD51C, RALY, RASSF2, RNF6, RPS27L, SDC4, SETD2, SEZ6L2, SFN, SMAD3, SRSF2, STXBP5, TAF10, TAL1, TMEM102, TMEM108, USP8

Column: NIHMS1554664-supplement-Sup_DataSet_4.xlsx-GO_ASD_AB-Unnamed_92
Genes (55): ACTR1A, ADCY10, ADCYAP1, CAMK1D, CCDC63, CDK5RAP1, CDKN1A, CRTAM, CYGB, DHX40, DMAP1, FLCN, GAS1, GSAP, HMGCL, HNRNPA1, IL12B, ING5, KCNJ10, KCNV1, KIAA1586, KLK8, KRI1, LEP, LRIF1, LRWD1, MAGOH, MARCHF7, MRPS26, MSX1, NEUROD1, NFKBIZ, NLRP3, PDE9A, PDPK1, PKHD1, PLAAT2, PNPLA7, PTPN9, PTPRM, RAB6A, RARG, RBPJ, RPLP1, SIN3B, SLC25A17, SNCA, SNX8, STK4, TFPI2, TNKS, TRIM37, TTBK1, VAV2, XPOT

Column: NIHMS1554664-supplement-Sup_DataSet_4.xlsx-GO_ASD_AB-Unnamed_93
Genes (56): AKR1A1, ARFGAP1, ARRB2, AURKB, AXIN2, BDKRB2, C1S, CEPT1, CHP1, CWC22, CYCS, CYP4A22, DDX5, EAF2, FZD5, GAS6, GK5, HAUS6, HEG1, HK3, HLX, IQCF1, IRF1, MATN2, MICU2, MMP24, MYOD1, NUP210, PFN1, PIK3CG, PKIB, PLEKHA1, PRLR, PSEN2, PTPN11, RNASE1, RXRA, S1PR1, SDR16C5, SEC31A, SLAMF6, SLC10A1, SLITRK1, SMAD4, SNTA1, SSNA1, TAL1, TGFA, TMOD3, TPBG, TWIST1, UBXN2A, UNC93B1, VSNL1, WNT4, WNT9B

Column: NIHMS1554664-supplement-Sup_DataSet_4.xlsx-GO_ASD_AB-Unnamed_94
Genes (55): ADIPOQ, ADORA1, AGFG1, ANGPT4, ANKRD17, AP3S1, ARHGAP24, ARL13B, BMP4, BOC, BTBD3, CACNA1A, CACNB2, CACNG8, CALM3, CAV1, CCBE1, CCT7, CSF1, DHX15, E2F8, EXOSC2, FZD4, FZD5, GBF1, HAUS1, HCLS1, HPX, IL10, ING2, INHBB, IP6K1, JUP, KAT2A, LPIN1, LSM6, MTFR1L, NAPEPLD, NR4A2, NRXN1, PLPP3, PLTP, POM121, PPP1R16B, PPP1R3B, RBBP4, RUVBL1, SDK1, SELENOK, SYNPO, TAF1L, TAS2R3, USO1, YTHDF2, ZC3H12A

Column: NIHMS1554664-supplement-Sup_DataSet_4.xlsx-GO_ASD_AB-Unnamed_95
Genes (56): BBS12, BPNT1, CAMP, CHD1L, CNTN2, CNTNAP2, CTBP2, CXCR5, DCLK1, DDX25, DNAI4, EGR2, FABP1, GABRB3, GNL3, GUCY2D, H3-3A, HES1, IL1B, IL23A, KCNH1, KLF4, LRRTM3, MET, NFATC2IP, NTRK2, OR5T1, PNPLA8, PRELID3B, PRKAA2, PTPRM, RAET1E, REV1, RGCC, RGMA, RGPD4, RIPK3, ROBO1, S100A14, SCARB2, SEC24B, SETD2, SH3PXD2A, SIRT3, SLC2A2, SLU7, SMAD7, SNCA, SPHK1, STBD1, SYNPO2, TAS2R4, TOPAZ1, TRIP12, UBB, VAT1

Column: NIHMS1554664-supplement-Sup_DataSet_4.xlsx-GO_ASD_AB-Unnamed_96
Genes (56): ABAT, ABHD6, ACER2, ALOX5AP, ARF1, B2M, CAPN10, CATSPERD, CCL21, CFL1, CSNK1D, CXCL17, DNAAF1, DNAJC3, EPHB2, FZD4, GAS6, GHRHR, GIT2, HELZ2, HHLA2, HMGB2, HNRNPK, ICOS, IFNG, IRX1, KIF5A, KIRREL3, KLF4, MMP15, MTOR, NKX6-1, NR4A1, NR4A3, PBRM1, PFN1, POC1A, PPM1E, PRKAR1A, PRKCD, PROS1, RACGAP1, RNF212, RNF34, RPA1, RUVBL2, SCN3B, SHMT1, SLCO4A1, SMPD2, STYX, TAS2R5, TCIRG1, TENM2, TNFSF9, TRAK1

Column: NIHMS1554664-supplement-Sup_DataSet_4.xlsx-GO_ASD_AB-Unnamed_97
Genes (55): AP1G1, AP3M1, ARF1, ARFIP1, ASTL, ATP5F1B, BDH2, CHL1, CTDSP2, CYB5B, DES, DLG5, DYNLT1, DYRK1A, ENPP6, EXOSC9, FOXP1, GATA2, GBA1, GLDC, HMGB1, HSPB1, HTR3A, IRX2, LRP8, MPC2, MX2, N4BP1, NECTIN3, NIBAN2, NOG, NOS3, NTSR1, OR56A4, OR7A10, PHF12, PKP4, PPP1R3C, PRKCD, PRPF18, PTPN6, RACK1, RDX, RIDA, SDAD1, SLC9B2, SMPD4, SORT1, SSTR5, SUPT6H, TAF4, TCHP, TNFSF14, TRIAP1, WDR82

Column: NIHMS1554664-supplement-Sup_DataSet_4.xlsx-GO_ASD_AB-Unnamed_98
Genes (55): ABCA1, ADAMTS4, API5, AXIN1, BTBD9, C5AR1, CADM2, CAPZA3, CATSPER2, CDH13, CEPT1, CLEC4A, CNIH3, DNAH3, DNAJC15, DSCC1, EHMT1, EIF6, ENPP2, EPHA7, FBP1, GRB2, GTF2H3, HMGB2, HOMER1, IFIT1, LAMP1, LRRK2, MAP2K5, MAP3K10, MSC, NCOA3, NDUFAF2, OR7C2, PARD6A, PCNA, PHB1, PLCB1, PPARGC1A, PPP2R2D, PRKD1, RAD21, RANBP17, REN, RPS7, SERPINE1, SIX2, SLC17A9, STARD4, TAL1, TIAM2, TICAM1, TMEM108, UCP1, ZAP70

Column: NIHMS1554664-supplement-Sup_DataSet_4.xlsx-GO_ASD_AB-Unnamed_99
Genes (55): AGR2, AICDA, ANAPC15, ANXA10, AVP, BLOC1S4, BPTF, C9orf72, CCDC62, CD55, CNTN2, CTDNEP1, DDX55, DYNC1I1, FARP1, FRS2, GALR2, GPRC5B, ICE1, KCNA2, KLHL21, LOXL3, LPIN1, MPV17L2, MYC, NKX2-1, NOD2, NPRL3, OR2A4, OR7C1, PDPK1, PIK3CA, PPARA, RAC2, RNPS1, SCNN1G, SETD2, SIGMAR1, SLC30A8, SLC44A5, SNRPD1, SON, SOX1, STING1, STOML2, TEX261, THBS1, TMF1, TOE1, TP53RK, TSC2, TSSK6, TTF1, VCP, ZNF580

Column: NIHMS1554664-supplement-Sup_DataSet_4.xlsx-GO_ASD_AB-Unnamed_100
Genes (55): ACSM1, ADAM10, AVPR1A, AXL, BANP, CACNG2, CDC40, CEND1, CITED2, CLTC, DAB2IP, DNAI3, DOCK8, DYNC1LI1, ENHO, EPHA5, FOSB, GRB2, HES3, HNRNPD, IGFBP2, IL15RA, KLRK1, LRRK2, MAML1, MAP6D1, MAPT, MYOG, NOD2, NTRK2, NUDT5, NUP62, OR1E2, PGP, PPP1CC, PSMC3IP, PTP4A3, PTPN11, PYCARD, RAPGEF2, RFC3, RFC5, RNF8, RUVBL2, SDR16C5, SIGMAR1, SLC52A3, SRC, TBC1D30, TGFA, TNP2, TPH2, TSC2, TWSG1, UTRN

Column: NIHMS1554664-supplement-Sup_DataSet_4.xlsx-GO_ASD_AB-Unnamed_101
Genes (55): ACOX2, ANK2, ASAH2, C5AR1, CACNB3, CAMK2G, CAST, CCR6, CEP97, CHD4, CPLX1, CSK, CYGB, CYP1B1, ECD, EP400, EPHA2, ERN2, FGF2, GATA3, GNGT1, HDAC2, HDC, HOXD8, IFT140, IL36R, ITPKA, LIPC, LMOD2, MIF, NFKBID, NKX2-2, NLRP7, NOD2, OXT, PARD3, PARD6G, PDE2A, PEA15, PLD6, PLK3, POM121L12, PPBP, PRPF38A, PTP4A3, PYCARD, RAD21, RARA, RIPK3, SAXO6, SLITRK6, SNRNP48, SNX25, SOCS3, VIP

Column: NIHMS1554664-supplement-Sup_DataSet_4.xlsx-GO_ASD_AB-Unnamed_102
Genes (54): ACVRL1, ADD3, ADGRB1, APOBEC1, ATR, BLOC1S5, CAMK2G, CHP1, CR1L, CX3CR1, DNAJB1, DUSP8, ENHO, FBH1, FEZ1, FOXC2, FOXJ1, FOXP2, GK2, GPD1, HNRNPK, INSR, INTU, IRS1, KIF20B, KIF26B, KLK5, LYN, MDN1, MEIOC, NEB, NELFA, NEURL1, P2RX4, PCTP, PDE5A, PFKFB2, PRKN, PTPRD, RPS8, SLC32A1, SNX15, SOS1, SPRY4, SRSF2, STX4, STYX, TAS2R16, TFEB, TMEM150A, TTYH1, UBR5, USP39, YIPF5

Column: NIHMS1554664-supplement-Sup_DataSet_4.xlsx-GO_ASD_AB-Unnamed_103
Genes (52): ABCD2, ACVRL1, ADAM9, AICDA, ANXA2, ASCC3, ATAD5, ATP5F1E, BEST1, BLOC1S3, CD300A, CDK4, CR1, CTSH, DDB2, DDIT4, DUSP22, EPHB1, EPO, GLUD1, HNRNPH1, HRH1, IRS1, KIF15, KIRREL1, LIN7C, LRRK2, MAGOH, MAP9, MTF2, MYOD1, NLGN2, OSBP, PIF1, PLD6, PLK1, PLN, PPARA, PPP1CC, PPP1R37, RAD51C, RPL22, SAT2, SEC16A, SLC25A15, SMO, SMYD3, SPEM1, SYNPO, TAOK2, TRIM22, ZNF365

Column: NIHMS1554664-supplement-Sup_DataSet_4.xlsx-GO_ASD_AB-Unnamed_104
Genes (52): ADAMTS18, APOA5, APOD, ARFGAP2, BLOC1S2, C7, CARD16, DCAF6, DNAJB2, DNALI1, DRD2, DUSP29, ERCC5, FADD, FASTKD3, FOXA1, GATAD2A, GPM6A, GPR27, HIC1, IL12A, INPP5B, KCNJ4, KIRREL1, LEP, LEPR, LILRB2, LSM3, MAK, MSH3, MUC1, NF2, OPN1SW, OSBP2, OTOG, P2RX1, P2RY12, PIH1D1, PLCG2, POLG, PRKAA2, RAN, SEMA7A, SHH, SIDT2, SLC38A7, SLC6A3, STAT3, STK3, SYNPO2, TIAM1, TSHZ1

Column: NIHMS1554664-supplement-Sup_DataSet_4.xlsx-GO_ASD_AB-Unnamed_105
Genes (51): ADRA2A, APOA4, ASF1A, AZIN2, C1QBP, C2CD2L, CALM1, CARD16, CD2, CDH13, CFL1, CHMP4C, CIB1, CSNK1E, CSRP3, DLG2, GHRL, H3-4, HDAC2, HYOU1, IDO1, IFT70B, IL12A, IP6K1, ITK, KCNV2, KIF6, LLPH, MAPT, MORF4L1, MYBBP1A, NF1, NKX2-5, NQO2, PAN2, PARN, PLA2G4F, PPIH, PRUNE1, PTK2, PTPRO, PTPRT, RAD50, SCN5A, SLC7A6, TAF4, TAF7, TBC1D17, TNIP2, TSGA10, VRK3

Column: NIHMS1554664-supplement-Sup_DataSet_4.xlsx-GO_ASD_AB-Unnamed_106
Genes (52): AIPL1, AKAP10, APOC3, ATP6V0E1, AURKB, BCAS3, BRSK2, CACNA1C, CDH11, CFHR1, CFI, CLCN7, CLDN5, CXCL10, DDX23, EDNRB, EFCAB7, EPS8, FBXO5, GATA5, GNMT, GPS2, GRB2, HSD17B13, HTT, IL12B, INO80E, ITPR1, KIF27, LGALS9, MAFG, MIA2, NDFIP1, NRG1, PFN3, PGM2, PIP5K1A, PLA2G2D, RASAL3, RNASEL, SCN11A, SLC44A3, SLC5A3, SOX17, SPATA22, STYX, TBX1, TET3, TNKS, URI1, VPS72, ZPBP2

Column: NIHMS1554664-supplement-Sup_DataSet_4.xlsx-GO_ASD_AB-Unnamed_107
Genes (51): ABCC5, AFG3L2, ALDH9A1, ARHGDIA, ARRB2, BORCS5, BTNL8, CACNA1C, CACTIN, CARD18, CFHR1, CHCHD5, CHD3, CHRNA10, COL1A1, DMBX1, ENTR1, ERBB4, FEV, FPR2, HAP1, HINT1, IFT70A, IL13, INPP5B, KCNG4, KLHL32, LEP, LGALS3, LPIN3, LRP8, MAP3K10, MRPL44, NUP62, PBX1, PCDH9, PITPNM1, PKP4, PTAFR, RAB29, RGPD4, RRS1, SART1, SCRN1, SEC24D, SLC25A4, SLC7A5, SUMO2, SYDE1, UTRN, ZNF451

Column: NIHMS1554664-supplement-Sup_DataSet_4.xlsx-GO_ASD_AB-Unnamed_108
Genes (50): ALOX12, ANK3, AQP9, ARHGDIA, BTG1, C9, CCDC62, CD180, CD46, CEP135, CXCL8, DDX41, DHFR, DLG5, DNAH1, E2F7, G6PC2, H1-7, INPP5F, KCNG2, LBP, MBOAT2, MSL1, NAIP, NDEL1, NFRKB, NRSN1, NT5M, NUDT9, NUP42, OPA1, PANK2, PDCD5, PRKCE, PRKD1, PTAFR, PTPN11, PTTG1IP, PYHIN1, RER1, RNASEH2B, RPS3A, SCNN1B, STMN3, SYT10, TBCD, TGFB1, TTK, WNT7B, WRAP53

Column: NIHMS1554664-supplement-Sup_DataSet_4.xlsx-GO_ASD_AB-Unnamed_109
Genes (49): ADIPOQ, ADORA2B, ANKRD27, ARHGAP26, ARIH2, ATP8B4, BCL6, BMP6, BRIP1, CARD18, CATSPER4, CCL19, CHEK2, CLSTN2, COX6B1, DNAH6, EPS8, ERBB2, FLRT2, FSCB, GIGYF2, IFI16, IFT54, IK, INSR, KCNAB1, KIF7, LATS1, LPIN1, MYO1C, PPP2R1A, PRKAR1A, PRKCE, PTPN11, RASAL1, RELN, SACM1L, SAG, SDR16C5, SF3A3, SMAD4, SNCA, STK11, THY1, TP53, VAV3, VTI1A, WDR33, ZFYVE19

Column: NIHMS1554664-supplement-Sup_DataSet_4.xlsx-GO_ASD_AB-Unnamed_110
Genes (48): A3GALT2, ABCB6, ABCD2, AMTN, ARG1, C2CD5, CACNA1A, CBR4, CD86, CEBPB, CENPV, CXADR, DCTN1, DNAJC1, DTL, G3BP1, GRB2, JUNB, KALRN, KCTD1, KMT5A, MAP1A, MTOR, MZB1, NR1D1, NRXN1, NTF4, OCA2, PGAM1, PGAP1, PIK3R2, PPP3R1, PRDM12, PRKCA, PRPF39, PTPN22, RAD1, RARA, SAR1B, SCN9A, SPOCK1, SYCP1, TGFB1, THOC7, TRRAP, VTN, XCL1, XPA

Column: NIHMS1554664-supplement-Sup_DataSet_4.xlsx-GO_ASD_AB-Unnamed_111
Genes (47): ABAT, ADAM15, ARHGEF15, CA2, CARD8, CCNL1, CHRNB2, CLIC4, CTDNEP1, DTX1, DYNLT2B, DYRK2, ENC1, FKBP8, GJB5, GNA12, HES5, HOMER1, KIFC2, MSH6, MYD88, NCBP1, NVL, PDE7B, PF4V1, PI4K2A, PIP5K1C, PKDREJ, PLD6, PLK1, PPP2R2A, PRKN, PTPRN2, RAB35, RAD50, RAN, RERE, RNPC3, SLC46A2, SOCS5, SRD5A1, TOPORS, TOR1B, TRAPPC8, UBE2J1, VTCN1, ZAP70

Column: NIHMS1554664-supplement-Sup_DataSet_4.xlsx-GO_ASD_AB-Unnamed_112
Genes (46): ANO1, ATP5PB, BARHL2, BHMT, BPGM, BPTF, CDK6, CHRNA5, ENPP2, FAM3B, FKBP1B, IFT54, IL6ST, KCNN4, KIF5C, LDB1, LOXL3, MACROH2A1, MALT1, MAPK11, MIA3, MOCS2, MYBBP1A, NKX3-1, NRARP, NRGN, PDLIM7, PDXP, PHF21A, PIK3R2, PNPLA2, PPARA, RPL7, RPS27A, RUVBL2, SF3B3, SHANK1, TIAM1, TOR1A, TRIB1, TULP1, TXNDC8, UQCR11, WFS1, ZC3H8, ZFYVE27

Column: NIHMS1554664-supplement-Sup_DataSet_4.xlsx-GO_ASD_AB-Unnamed_113
Genes (45): AKT2, APTX, CA6, COL13A1, DLL1, DYNLL2, E2F5, EFNA5, EXOSC10, F2, FNTA, GATA4, GRIA1, IGF2, IL1R1, IL2RA, JHY, KIF21B, KIRREL1, LHX9, MPPE1, MTOR, MUC1, NAF1, NKX2-3, NLGN1, NUP62, PARD3, PDE3A, PIK3R1, PLA2G7, PRPF40A, PTN, RAB11FIP1, RAB3A, RANBP6, RASGRP1, SHANK2, SLU7, SNX3, TIAM1, TLR1, TSSK2, VGF, XRN1

Column: NIHMS1554664-supplement-Sup_DataSet_4.xlsx-GO_ASD_AB-Unnamed_114
Genes (44): ADIPOQ, ATP5IF1, AUTS2, BCL2L10, CATSPERZ, CAV1, CDK2AP2, CHRNB1, DNASE2B, DOCK2, DYNLRB2, GHRL, GLT6D1, GOLPH3, GPAM, GRIA1, IL18RAP, KAT2B, KCTD1, KIF17, L3MBTL1, LDB1, LIME1, NFIA, NHP2, NRAP, P2RX3, PAOX, PDXP, PLA2G6, PRKD1, RASA1, RPA1, RPS3, SEMA6C, SIPA1L3, SLC1A5, SMARCC1, SMPDL3A, STAT5B, TIAM1, TLR6, VIRMA, YAP1

Column: NIHMS1554664-supplement-Sup_DataSet_4.xlsx-GO_ASD_AB-Unnamed_115
Genes (44): AEBP2, ANXA1, ARL6, ATP6V0B, CACNA1D, COX4I1, CTNND1, DNAJC2, DRD2, EHD1, GABARAP, GCHFR, GKN1, GUCY2D, HEXIM1, HSPB1, HYOU1, IFNA6, IFT54, INPP5B, KCNMB3, MSH6, NPPA, NTNG1, NUDT4, PLA2G6, PNPT1, PPP1R9A, PRIM2, PRPF18, PRPF8, RAB11B, RERG, RUVBL1, SCAF8, SLC26A6, SLC5A5, SORCS3, SPTBN1, SYT2, TIPE3, TNFRSF21, TWF2, WHAMM

Column: NIHMS1554664-supplement-Sup_DataSet_4.xlsx-GO_ASD_AB-Unnamed_116
Genes (43): ABCD3, ADAP1, BMPR2, CCND1, CCT6A, CDC42BPB, CLCA2, CLCF1, CNP, E2F7, ESAM, FMN1, GDPD5, GFPT2, GNRH1, HAVCR2, HNMT, HTRA2, IFNA8, ISY1, KCNB1, KIF5B, LMX1A, LRPPRC, MAD2L2, NELFA, NOC2L, NPTN, OASL, PCNA, PDE4B, PPP1R17, PRKD1, PRKN, RAB3A, RB1, SACM1L, SEC13, SWI5, VLDLR, VWC2L, WNT5A, ZNF16

Column: NIHMS1554664-supplement-Sup_DataSet_4.xlsx-GO_ASD_AB-Unnamed_117
Genes (41): ADGRG1, AOC2, API5, BMPR2, CAV1, CD28, CDKN2A, CNTNAP2, DBR1, DCTPP1, DLG5, DNAI2, DRD3, DYNC1I1, ESR2, GIP, HMBOX1, HPS5, HSF1, KDM3A, KIF14, LRP8, LRPPRC, LRRTM1, MUC1, NFIB, PAWR, PCLO, PDE6A, PDGFD, PINK1, PLA2G6, PRKAG2, RC3H1, RPF2, SFRP4, SHANK3, SLAMF1, SNX4, TFCP2, TNFSF18

Column: NIHMS1554664-supplement-Sup_DataSet_4.xlsx-GO_ASD_AB-Unnamed_118
Genes (41): AKR1C2, ATP8A2, C1QTNF5, CAPZA1, CATSPER1, CD48, CHMP1B, COPG2, DDX59, DGKI, DHTKD1, DLG5, DNA2, DNAH12, DNAJB6, EGR1, FRMD4A, FZD5, GATA2, GATA4, GPNMB, GTF2A2, IGF2BP1, IRS2, KALRN, LIMK1, MYO5A, MYOF, NDUFA2, NF2, NOTO, PATL1, PRKCE, SHC3, SIGIRR, SLC1A1, SNX17, TAF13, TERF1, TNRC18, VWF

Column: NIHMS1554664-supplement-Sup_DataSet_4.xlsx-GO_ASD_AB-Unnamed_119
Genes (39): AMFR, ARHGEF2, ARL14EP, ATP10B, BCL2L1, BCR, CA9, CABP1, CACNA1E, CLDN25, CNOT6L, CR2, DCANP1, FKTN, GATAD2A, GCM1, IL6, IST1, KCNA2, KIRREL3, KLC2, LAMP1, MAPT, MYOCD, NFASC, NR4A2, NUP54, PDE3B, POLE3, PPARA, PRKAG1, RFC3, SELENOS, SPRED2, SPTBN1, TMEM131L, TRAPPC10, TRPV4, UBE2Q1

Column: NIHMS1554664-supplement-Sup_DataSet_4.xlsx-GO_ASD_AB-Unnamed_120
Genes (40): ANKRD1, APBA1, ARRB1, ASPN, ATXN2L, CALM3, CCDC88A, CD46, CD80, CLSTN2, CUL4A, DCTN2, DNAH7, ENPP7, FFAR3, HOXA10, KCNG2, LPCAT1, MAD2L2, MARCHF7, MDM4, NOD1, NUP58, OR1A2, PDE6B, PDXP, PER2, PFN3, PIM3, PLCB1, RYK, SH2B3, SPOCK1, SPTBN4, SSTR5, TADA1, TAF4B, TAOK2, TLR5, ZP3

Column: NIHMS1554664-supplement-Sup_DataSet_4.xlsx-GO_ASD_AB-Unnamed_121
Genes (40): AMBP, ARG1, AURKB, AZIN1, BSN, CATSPERE, CBX4, CCR2, CERS5, CHMP3, CLDN23, CNOT12, DMTN, DYNC2I2, FAM3D, FARP1, GNAT2, HEXIM2, IL10, LRP5, MYBBP1A, ORAI2, PCOLCE, PGM5, PIK3R4, PLSCR3, POLG, PRKDC, PRMT6, RPS6KB1, RUVBL2, SCNN1A, STMN1, TGFA, TNFRSF4, TOMM7, UBASH3B, UPP1, VEGFB, YAP1

Column: NIHMS1554664-supplement-Sup_DataSet_4.xlsx-GO_ASD_AB-Unnamed_122
Genes (39): AGFG2, AMIGO1, ANGPT1, ANO3, ATM, ATOH8, CD274, CMTM3, DBI, DMGDH, DNHD1, ENAH, ENG, EP400, EPB41, GTF2B, LITAF, LYN, MIF, NEK2, NR4A2, OAS2, PARN, PASK, PDE4B, PIK3CA, PLK3, PTPA, RERE, RGPD4, SELENOT, SHANK2, SLC25A11, SLITRK5, SPTA1, SRC, TLR4, VSNL1, ZP3

Column: NIHMS1554664-supplement-Sup_DataSet_4.xlsx-GO_ASD_AB-Unnamed_123
Genes (37): ABCD4, ARL2, ARPC5, BTC, CCT5, CENPF, DNAH2, FEZF2, GJA10, H3C13, IFNA21, IFNA6, INHBB, KALRN, KCNIP1, KDM4C, KL, LEF1, LY9, MIA3, MTOR, MYO18A, MYO1C, NOB1, NUGGC, PDE2A, PLEKHB2, PRDM16, PRG3, PRKAG2, RNF34, RPL30, SLC16A6, TMC6, TSC1, VCP, VDR

Column: NIHMS1554664-supplement-Sup_DataSet_4.xlsx-GO_ASD_AB-Unnamed_124
Genes (37): ADORA1, ASCL1, ATPAF2, CD55, CPLX3, DISP3, DYNLT2, ELAC1, GABRG3, H2AC20, IDE, IFNA8, IL6ST, JAM2, KCNMB4, KDF1, LRRC32, LRRTM1, MAP2K6, MYO1E, PEX14, PLEK, PPARA, PREX1, PTPN6, PTPRD, RAPSN, SAMD8, SH2D1B, SHANK1, SLC16A3, TBC1D13, TESK1, TEX12, TMED3, UBE2B, UBL5

Column: NIHMS1554664-supplement-Sup_DataSet_4.xlsx-GO_ASD_AB-Unnamed_125
Genes (37): ABCC11, ABHD3, ADTRP, APBB2, ARHGAP21, C1QL3, COG1, DCAF6, DNAH14, DOC2B, ENTPD5, FZD7, GABRA4, H2AC21, IL21, ISG20L2, KCNJ14, MRAP2, MTOR, PLEKHA3, PPIH, PRKCA, RACK1, RAET1G, RAPGEF1, RB1, SERPINE2, SET, SFN, SHANK2, SLC2A2, SOX4, SRC, TNFSF18, TXNL4A, UBC, ZYX

Column: NIHMS1554664-supplement-Sup_DataSet_4.xlsx-GO_ASD_AB-Unnamed_126
Genes (36): ATAD2B, AURKB, BLOC1S1, CACNB2, CAMK2N1, CLCN3, CLU, CNEP1R1, DCTN5, DVL1, GPAT4, GTF2A2, HORMAD1, IL16, KCNK4, KIF18A, KIF18B, KLRK1, LMTK2, MARK1, MRPS9, NEK7, NKX6-1, OPA1, PDE5A, PLA2G2F, PLA2G4E, PLPP3, SH3PXD2A, SHPK, SLC22A2, SS18L1, TOR1AIP1, UCHL1, USP21, WNT1

Column: NIHMS1554664-supplement-Sup_DataSet_4.xlsx-GO_ASD_AB-Unnamed_127
Genes (36): ARHGEF15, CACNG2, CDK5, CTR9, DISC1, DMTN, DUSP1, EIF3A, ENAH, ENO4, EXOSC6, FBLIM1, FBXO4, FIBP, GOLGA2, GPR18, GUCA1B, H2BC21, HDGF, KCNH1, LEF1, MAPT, MYOCD, NMT1, PARP1, PITRM1, PLA2G2F, PLA2G4A, PLIN5, PMS2, PPP1R1A, PTK2B, SLC2A9, SMDT1, TAS1R2, UCN

Column: NIHMS1554664-supplement-Sup_DataSet_4.xlsx-GO_ASD_AB-Unnamed_128
Genes (36): ADA, ADCY7, APOA2, APOC2, BCAS3, CACNB3, CADM3, CLU, COQ10A, DNAI1, DTL, EPHB1, ERBB2, GJA1, GTPBP4, HSF1, IRF1, LHX9, NOC3L, NUP62, OR2A4, OTX2, PDLIM5, RPE65, RPS27A, RTP4, RUNX1, SCN5A, SGMS1, SHTN1, SLC75A1, SLC9B2, SRF, TBC1D12, TLR9, TRAPPC2L

Column: NIHMS1554664-supplement-Sup_DataSet_4.xlsx-GO_ASD_AB-Unnamed_129
Genes (36): ADORA1, ARNT, ATP5F1E, BMP4, CARD16, CD80, CPT1A, DIS3L2, DKK1, DYNC2H1, F3, FNTA, GIT1, HAX1, HNRNPU, KIF5A, LRRC55, LYN, MIF, MUC1, NCSTN, NDUFAF2, NDUFB5, OGDHL, OR1J1, PDXP, PLA2G4D, RSRC1, SETD2, TAF4B, TEX14, TRAPPC9, TSC1, VEGFA, XCL1, ZBTB7B

Column: NIHMS1554664-supplement-Sup_DataSet_4.xlsx-GO_ASD_AB-Unnamed_130
Genes (35): BSN, CCR2, CCT8, CHD6, COA8, CREB3L4, DNAH17, ENPP1, ESYT2, FIP1L1, FOLR1, GDNF, HSPD1, IL1B, ITGB2, KLRK1, L3MBTL1, LRP8, LYN, MYC, NDRG2, OR13C9, PBLD, PDE4B, RUNDC3A, RXFP3, S100A11, SART1, SLC29A1, SLC30A8, SMAD4, TENT4B, TIPE2, TMF1, YIF1B

Column: NIHMS1554664-supplement-Sup_DataSet_4.xlsx-GO_ASD_AB-Unnamed_131
Genes (34): APBB1, APOA1, BDNF, BRAF, CHRNB2, COG7, CRYBA1, DDX27, FOLR3, GPER1, GRM5, GTF2H2, IAPP, IHH, IRGM, KIF19, MRGPRX2, NFKBIZ, NPR3, NUDT16, PIK3CA, PRDM16, PSEN2, RAB8B, RGS9, RPL9, RTEL1, RXRA, SLC37A4, STAC3, TLR4, TNFRSF21, TNFSF14, UBE2L6

Column: NIHMS1554664-supplement-Sup_DataSet_4.xlsx-GO_ASD_AB-Unnamed_132
Genes (33): APOA5, ATP8A1, BAALC, CCL8, CDK5RAP3, CLASP2, DYNC1H1, FGFR4, G3BP1, GALR1, GNRH1, H1-7, INPP5F, ITGA2, KCNQ5, LAX1, LBR, LILRA2, LMO4, MACC1, NDEL1, NDUFAF1, NR1I2, ODF2L, OR1L4, PAX1, PCYT1A, PRLR, SGIP1, SPON2, TCIM, TRAPPC11, UBE2V2

Column: NIHMS1554664-supplement-Sup_DataSet_4.xlsx-GO_ASD_AB-Unnamed_133
Genes (33): ACKR2, APOA4, ARHGAP35, CCR7, CD244, CIB1, CLK3, CTLA4, CYP19A1, EFNA1, FAAP20, FAM20A, GABRA5, H1-0, HDGF, HNRNPK, IFNA5, KNG1, MIF, MTDH, NHP2, PDE7A, PPP1R9B, RAPSN, SCG5, SGK1, SGPP2, STX18, STX3, TLR2, TOPORS, TWIST1, WRNIP1

Column: NIHMS1554664-supplement-Sup_DataSet_4.xlsx-GO_ASD_AB-Unnamed_134
Genes (33): ABCC10, APOC3, ARNT, ARRB1, CACNG2, CDS1, CLCNKA, DNAH10, DUSP3, ENHO, EVI2B, FRS2, HRG, HS1BP3, IFNA16, KIF25, LY9, NLGN1, NT5M, PLAG1, PNPT1, PNRC1, RCVRN, RFC4, SHC1, SNCA, STIM1, TICAM2, TMED10, TRRAP, ZBTB1, ZC3H12A, ZEB1

Column: NIHMS1554664-supplement-Sup_DataSet_4.xlsx-GO_ASD_AB-Unnamed_135
Genes (33): BCL11B, BMP4, CDKN2A, CHRNB2, CPLX1, CTNND2, EGFR, FASTKD1, GABRD, GPX1, KIF13B, KIF5C, LAMTOR3, LYN, NCOR2, NEK1, PARP1, PEX6, PLB1, PLCB1, PLEKHA7, PNLDC1, PPRC1, PRIMPOL, PRKAR1A, PRKAR2A, PRKCD, PRRT2, PTCH1, RNF139, SHLD2, SLC1A2, WDR35

Column: NIHMS1554664-supplement-Sup_DataSet_4.xlsx-GO_ASD_AB-Unnamed_136
Genes (32): ADORA2A, APOC2, ARID5B, B2M, BAZ1A, C4BPA, DAZAP2, DCTN1, DNAH8, EML2, GLE1, GNAI2, GPRIN1, GUCA1C, IFNK, IL2, IRS1, KIF18B, MDH1B, MELTF, MTDH, NLGN2, PITPNM1, PRKCD, PURB, PXDNL, SEMA4C, SHANK1, SHISA7, TERT, TRAPPC12, YWHAE
